Gene lists read by software from the paper's tables and supplementary files (Rummagene). Names were converted to human gene symbols, whatever the organism studied; row order is not kept.

Genes (16): AKR1B1, AKT1, AR, ESR1, IGF1R, INSR, MMP2, MMP9, PIK3CA, PPARA, PPARG, RELA, SHBG, SLC2A1, TTR, WT1
Column: 12967_2023_Article_4233.nxml--Gene_symbol; 12967_2023_Article_4233.pdf-1-Gene_symbol
Caption: with the lowest binding energy (Delta G) were recorded. Docking sites of RES with PTGS**2**  Molecular docking results of RES with target proteinsPPARAESR1SLC2A1SHBGARAKR1B1PPARGIGF1RRELAPIK3CAMMP9AKT1INSRMMP2TTRCYP2C9

Genes (16): AKR1B1, AKT1, AR, CYP2C9, ESR1, IGF1R, INSR, MMP2, MMP9, PIK3CA, PPARA, PPARG, RELA, SHBG, SLC2A1, TTR
Column: 12967_2023_Article_4233.nxml--Targets; 12967_2023_Article_4233.pdf-2-Targets

Paper: PMC10258995
